Source: Rummagene, which extracts columns of genes from supplementary tables. Genes are given as human symbols even where the study used another organism, and not in the table's order.

Genes (15): AGL, ALDOA, ENO3, FBP2, GAPDH, GPI, GYS1, LDHA, LDHB, MDH1, PFKM, PGM1, PHKA1, PHKB, TPI1
Column: oncotarget-09-11352.nxml--Protein_name
Caption: For identified DEPs and DEPPs, we observed a group of them (1**2**)  A partial list of the differentially expressed phosphoproteins involving engery metabolism and skeletal muscle in Luxi beef cattle (MSTN-/- vs WT)PHKA1PHKBGYS1PFKMAGLFBP2ALDOAPGM1GPIENO3LDHAGAPDHTPI1LDHBMDH1

Genes (583): AARSD1, ABCA7, ABCC9, ABCF1, ABI3BP, ABLIM1, ABLIM2, ABLIM3, ABRA, ACBD4, ACIN1, ACSS2, ACTN2, ACTN3, ADAMTS6, ADD1, ADD3, ADSS1, AEBP1, AFDN, AGAP1, AGL, AHNAK, AHNAK2, AHSG, AIFM1, AK1, AKAP12, AKR7A2, ALB, ALDOA, ALPK3, AMPD3, ANK1, ANK3, ANKRD2, ANP32B, ANXA6, AP1B1, AQP4, ARFGAP3, ARGLU1, ARHGAP1, ARHGAP17, ARHGAP31, ARHGEF2, ARMC10, ARPP19, ASL, ATG16L1, ATG9A, ATP2A1, ATP2A2, ATP2B1, ATP5MC1, BAG3, BCAM, BCAS3, BCKDK, BCLAF1, BIN1, BNIP3, BZW2, C5AR1, CA3, CACNA1S, CACNB1, CALD1, CAMK2A, CAMK2B, CAMK2D, CAMLG, CAP2, CAST, CAVIN1, CAVIN2, CAVIN3, CAVIN4, CBX1, CBX3, CCDC43, CCDC6, CCNT2, CD34, CD44, CDC42BPA, CDC5L, CDKN1B, CEP350, CFI, CHAMP1, CKM, CKMT2, CLASP1, CLASP2, CLIP1, CLNS1A, CMBL, CMYA5, CNOT12, CNPY2, COBL, COL1A1, COL1A2, COL3A1, COL4A2, COL6A3, COL6A5, COL9A2, COPB2, CORO6, CRYZ, CSN1S1, CSN2, CSRP3, CSTF3, CTNNA1, CTNNA3, CTNNB1, CTNND1, CTTN, CYBRD1, DAB2IP, DAG1, DCAF6, DCLK1, DDX3Y, DES, DFFA, DHX29, DMD, DNAI7, DNAJB4, DNM1, DNMT3A, DPYSL3, DSP, DTNA, DYNC1I2, DYNC1LI1, EBAG9, ECI2, EDF1, EEF1B2, EEF1D, EEF2, EEF2K, EEPD1, EHBP1L1, EHD2, EIF2A, EIF4B, EIF4EBP1, EIF4G1, EIF4G2, EIF5B, EIPR1, EMD, EML1, ENO1, ENO3, EPB41L2, EPN2, EPRS1, EPS8, ERC1, ESYT2, FAM53C, FBN1, FBP2, FERMT2, FGA, FGB, FHL1, FHOD1, FHOD3, FILIP1L, FLG, FLII, FLNA, FLNC, FUNDC1, FXR1, FYB1, G3BP2, GABPA, GABRR3, GAPVD1, GIGYF2, GNL1, GOLIM4, GOT1, GP1BA, GPI, GPS1, GSK3A, GYS1, HADH, HBB, HBS1L, HDAC1, HDAC2, HDAC6, HDAC7, HDGF, HIRIP3, HMGA1, HMGN3, HNRNPA3, HNRNPUL2, HOMER3, HRC, HSPB6, HSPB7, HTATSF1, HUWE1, IGFBP5, IMMT, IQSEC1, IRF2BP2, ITGA5, ITGA6, ITIH2, JPH1, JPH2, JPT1, JSRP1, KIAA1143, KIAA1671, KIF13B, KIF1B, KIF1C, KLHL33, KPNA3, KRI1, KRT1, KRT10, KRT14, KRT17, KRT2, KRT27, KRT5, KRT79, KSR1, KTN1, LARP1, LARP4, LBR, LDB3, LDHA, LDHB, LEMD3, LIMCH1, LIMD1, LMCD1, LMNA, LMO7, LMOD1, LMOD2, LRRC47, LRRFIP1, LRRFIP2, LSM14A, LSMEM1, LSP1, LTBP2, MAP1B, MAP2K2, MAP2K6, MAP4, MAP7D1, MAPK14, MAPK3, MAPRE3, MARK3, MATR3, MB, MCCC1, MCF2L2, MCM2, MCRIP2, MDH1, MECP2, MEF2D, MEPCE, MIB2, MIF, MLIP, MLXIP, MON1A, MPI, MPRIP, MTDH, MTM1, MTMR3, MXRA5, MYBBP1A, MYBPC1, MYCT1, MYEF2, MYH1, MYH11, MYH13, MYH2, MYH3, MYH4, MYH6, MYH7, MYH7B, MYH8, MYL1, MYL10, MYL11, MYL2, MYL3, MYL6B, MYLK2, MYO18A, MYO18B, MYOC, MYOM1, MYOM2, MYOM3, MYOT, MYOZ1, MYOZ2, MYOZ3, MYPN, N4BP1, NACA, NAGK, NCBP1, NDRG1, NDRG2, NDUFA10, NEB, NELFCD, NES, NEXN, NFIB, NFIC, NFIX, NOL9, NSD3, NSFL1C, NUCB1, NUCKS1, NUCLEOLIN, NUFIP2, NUMA1, OBSCN, OPRK1, OPTN, OSBP, OSBPL11, OSTF1, OTUD4, OTUD7B, OXSR1, PACSIN2, PACSIN3, PAK2, PALLD, PALM2AKAP2, PALMD, PANK4, PCBP1, PCM1, PCNT, PDAP1, PDE4A, PDE4C, PDHA1, PDLIM3, PDLIM4, PDLIM5, PDLIM7, PDS5B, PDXDC1, PEA15, PERM1, PFKM, PGAM2, PGK1, PGM1, PGM2L1, PGM5, PGRMC2, PHF2, PHKA1, PHKB, PHKG1, PKM, PLCL2, PLIN4, PLIN5, PLN, PML, PODN, POPDC1, PPHLN1, PPIG, PPP1R12A, PPP1R12B, PPP1R14A, PPP1R1A, PPP1R2, PPP1R3A, PPP2R5C, PRCC, PRKAA1, PRKAB1, PRKAB2, PRKACA, PRKAR1A, PRKAR2A, PRKCQ, PROB1, PRP4K, PRPSAP2, PRR33, PRRC2C, PRUNE2, PSMA3, PTDSS2, PTGES3, PTPN14, PWP1, PXK, PXN, PYGM, RAB11FIP5, RAB12, RABEP1, RAD23A, RAD23B, RAF1, RALBP1, RAPGEF1, RASIP1, RBM14, RBM17, RBM25, RBM39, RCSD1, REPS1, RHBDF1, RPLP1, RPRD1B, RPS6KA3, RPTOR, RRBP1, RSRC2, RTN4, RYR1, SAMD4A, SCN2A, SDC2, SEC16A, SEC22B, SEPTIN7, SEPTIN9, SERPINB8, SERPIND1, SERPINF2, SETD3, SGK3, SH3BGR, SH3D19, SH3GL1, SHROOM4, SIRT2, SLAIN2, SLC16A1, SLC38A10, SLC7A6OS, SLIRP, SLU7, SMARCC2, SMPX, SMTN, SMTNL1, SMTNL2, SNTA1, SNTB1, SNTB2, SON, SORBS1, SPAG9, SPARCL1, SPECC1L, SPEG, SPTAN1, SPTB, SPTBN1, SQSTM1, SRL, SRRM1, SRRM2, SRSF11, SRSF4, SRSF6, STAMBPL1, STBD1, STIM1, STK10, STRN3, STT3B, STX4, STX7, SVIL, SYNM, SYNPO, SYNPO2, SYNPO2L, SZRD1, TACC2, TANC2, TBCB, TCAF1, TCAP, TCEA1, TCOF1, TEAD1, TEX2, TGFB1I1, THRAP3, THUMPD1, TJP1, TLN1, TMPO, TNIK, TNNI1, TOMM20, TOMM70, TP53BP1, TPD52L2, TPI1, TPM1, TPM2, TPM3, TRA2A, TRDN, TRIM72, TRIP10, TRIP12, TSC22D4, TSSC4, TTN, TXLNB, TXNL1, U2AF2, UBAP2L, UBE2J1, UBFD1, UBR3, UBR4, UFD1, UFL1, UGP2, USP10, USP24, USP39, VAMP4, VAPA, VAPB, VASP, VCL, VDAC1, VDAC2, VIM, WDR20, WDR37, WNT3, WRNIP1, XG, XIRP2, YAP1, YWHAE, YWHAG, ZGPAT, ZNF638, ZRANB2
Column: oncotarget-09-11352-s004.xlsx-702_phosphoproteins-Gene_names
Caption: a fold change value of MSTN−/−/WT at 1.3 and a p-value ≤ 0.05 (see **Supplementary Tables 2A**)

Genes (72): ABLIM1, ABRA, ACTN2, ACTN3, ADSS1, AGL, AHNAK, AK1, ALDOA, ANP32B, ATP2A2, CA3, CMYA5, COPB2, CSTF3, CYCS, DTNA, EEF1D, ENO3, EPB41L2, FBP2, FHL1, GAPDH, GPI, GYS1, HNRNPD, HRC, JPH1, LDHA, LDHB, LSMEM1, MAP4, MCF2L2, MCRIP2, MDH1, MXRA5, MYBPC1, MYH1, MYH2, MYH7, MYH8, MYL10, MYL3, MYOM2, MYOM3, NACA, PALMD, PDLIM7, PFKM, PGM1, PHKA1, PHKB, RAD23A, RBM39, RHBDF1, RYR1, SLC16A1, SMTNL2, SPEG, SPTBN1, SRRM1, SYNM, SYNPO, SYNPO2, TCAF1, TNIK, TNNI1, TPI1, TPM2, TPM3, VASP, XIRP2
Column: oncotarget-09-11352-s004.xlsx-149_sig_FC_phosphopeptides-Gene_names; oncotarget-09-11352-s005.docx-0-Protein_name
Caption: a fold change value of MSTN−/−/WT at 1.3 and a p-value ≤ 0.05 (see **Supplementary Tables 2A**)

Genes (64): ADIPOQ, ADIRF, ADSS1, ALDOA, AMPD1, ANK1, APEX1, APOO, ATP2A2, BCAP29, BDH1, CACNB1, DHRS7C, DYNC1LI2, ECI2, EIF5A, ENO3, FBP2, GAPDH, GATD3, GPI, HSPA1L, LDB3, LDHA, LMCD1, MYBPH, MYH1, MYH2, MYH7, MYH7B, MYL2, MYL3, MYL6B, MYLK2, NDUFA6, NUCB1, PDLIM1, PFN2, PGK1, PGM1, PHKA1, PKM, PPP1R12B, PSMB5, PVALB, PYGM, RAB7A, RPL13, RPL27, RPL31, RPL32, RPL36, RTN4, S100A2, SLC16A1, STAC3, SUCLG2, TNNC1, TNNI1, TNNT3, TPI1, TPM3, TUBA1B, UCHL3
Column: oncotarget-09-11352-s003.docx-0-Protein_name
Caption: validation experiments. The summary of the 69 DEPs by functional categories are listed in **Supplementary Table 1B**

Paper: PMC5834288
